Paper: PMC8986713
Gene lists read by software from the paper's tables and supplementary files (Rummagene). Names were converted to human gene symbols, whatever the organism studied; row order is not kept.

Column: 428_2021_3186_MOESM18_ESM.xlsx-Supplementary_Table_5-Supplementary_Table_5_Mutational_frequency_comparison_by_Fisher_exact_test
Caption: well as between EMZL subentities, were compared using the two-tailed Fisher’s exact test (Suppl. **Table 5**)  (XLSX 13 kb)
Genes (23): TET2, PTEN, H1-3, JAK3, PRDM1, FAS, EZH2, KMT2C, TNFRSF14, TRAF3, PIK3CD, NCOR2, NOTCH1, PALB2, LRP1B, KMT2D, NOTCH2, BRAF, H1-4, TNFAIP3, KLF2, TBL1XR1, KDM5A

Column: 428_2021_3186_MOESM17_ESM.xlsx-Supplementary_Table_4-Supplementary_Table_4_Combined_raw_mutation_counts_and_frequencies_of_selected_gens_in_investigated_entities
Caption: genes with a mutational frequency of > 7.5% in at least one entity (Suppl. **Table 4**)  (XLSX 63 kb)
Genes (106): KMT2D, KIF5B, EP300, CREBBP, APC, KLF2, KMT2C, PIK3C3, MCM2, MTOR, IRS1, H4C9, H1-4, CSF3R, KDM5A, NTRK1, ECT2L, JARID2, PTPRC, PTPRD, MLH1, NOTCH2, SLAMF1, CD58, NPM1, BRCA2, KLHL6, CARD11, H1-3, RASA1, MRE11, SPEN, TGM7, ABRAXAS1, ATM, TCF4, SETBP1, TNFRSF14, FUBP1, NOTCH1, IKBKB, BRAF, MSH3, STAG3, CASP10, FAS, KMT2A, PRDM1, GPR34, NOTCH3, BRIP1, STAT5B, FBXW7, FGF4, STAT5A, PIK3CD, CLTCL1, PIK3R2, CAD, ADGRV1, PTPRM, BRCA1, TRAF3, CD276, AMER1, TAF1, PALB2, PLK2, HGF, PIK3R1, BRD3, KDR, EWSR1, RAD50, MYOD1, MYD88, FOXO1, IL6ST, TNFAIP3, TET2, CHEK2, IFNGR1, TSNARE1, CCR6, FLT3, RHOA, NSD2, ERCC2, NCOR2, TET1, BUB1B, MSH2, PTEN, TBL1XR1, FAT4, NF1, JAK3, TP53, EZH2, PTCH1, TET3, LRP1B, GNAI2, FGFR3, TCF12, MCM3
